Paper: PMC11465567
Source: Rummagene, which extracts columns of genes from supplementary tables. Genes are given as human symbols even where the study used another organism, and not in the table's order.

Column: ao4c03955_si_001.pdf-0-Unnamed_0
Genes (32): IGK, CLU, TF, IGL, C3, ITIH2, SERPINA1, KRT1, APOA1, SERPING1, TTR, HPR, C4A, HP, HBB, APOA2, C4B_2, KNG1, CFH, CP, C4B, A1BG, APOA4, A2M, HPX, ALB, ITIH1, FGG, FGA, AHSG, FGB, VTN

Column: ao4c03955_si_001.pdf-1-GeneSymbol
Genes (35): ARMC7, APOC2, CLU, KIAA0319L, TTC13, NHLRC1, MIF, IFT122, CPB2, EPS8, HBA1, APOM, CD82, ZC3H11A, PKD1, GPX3, FAM153A, HBA2, PRM2, AHCTF1, FBXL12, ARNT, GP2, IRAK3, NEK4, USP28, IFT46, TENT4B, APOC1, ARNT2, ATRN, ST3GAL1, POLE, DDHD2, ACAN

Column: ao4c03955_si_001.pdf-2-Gene_Symbol
Genes (39): GC, MT-ND1, HBA1, HSPD1, APOH, ITIH2, SAA4, APOA2, SAA2-SAA4, HP, FOXF1, A2M, FGB, APOC2, HBD, RPS2, HPX, APOC3, CARD10, COL4A1, APOA4, ITIH1, ALB, C3, HPR, LRG1, TF, PCDH1, SERPINA1, APOA1, TARS1, HOXB3, TENT5A, PPP1R10, HBA2, HIF1A, RNF13, NUP153, ZDHHC14

Column: ao4c03955_si_001.pdf-3-Protein
Genes (40): FGG, APOA2, SERPINC1, HPX, CFB, IGK, ALB, SERPING1, CLU, A1BG, APOA4, CFH, PLG, ORM2, HBD, TF, APOC3, C9, HBB, CP, CFHR1, GC, HBA2, FGA, TTR, HPR, ITIH4, ITIH2, APOA1, HP, APOD, KNG1, C3, GSN, VTN, A2M, RBP4, IGL, SERPINA1, FN1
